Paper: PMC8177722
Source: Rummagene, which extracts columns of genes from supplementary tables. Genes are given as human symbols even where the study used another organism, and not in the table's order.

Column: v1.xml-Table_1-Gene
Genes (17): TP53 TSC2 APC EP300 KMT2D PTEN ARID1A KRAS NF1 EGFR PTPRD FAT1 RB1 NOTCH1 NOTCH3 ATRX CREBBP
